Paper: PMC11876024
Source: Rummagene, which extracts columns of genes from supplementary tables. Genes are given as human symbols even where the study used another organism, and not in the table's order.

Column: fneur-16-1538358.nxml-Table_2-Genes
Genes (12): MT-CO3, MT-CO1, MT-CO2, MT-ND6, MT-ND1, MT-ND3, MT-ND5, MT-CYB, MT-ND4, MT-ND2, MT-ATP6, MT-ND4L
